Paper: PMC12595647
Gene lists read by software from the paper's tables and supplementary files (Rummagene). Names were converted to human gene symbols, whatever the organism studied; row order is not kept.

Column: 12935_2025_4027_MOESM1_ESM.csv--Gene_Symbol
Genes (825): RAB19, IMP4, RPL11, UEVLD, BST2, H4C13, XRN1, RAB35, RPS26, FCGBP, NLRP3, TMC4, PDCD6IP, VAT1, RAB21, KPNB1, VIM, ARRDC1, HBA2, ZC3H14, CD248, PLBD2, CAP1, FAM168B, F2, ADAM10, PNPT1, TMC5, ACTR2, UBA1, TGFBR3, IL6, TNFRSF1A, GOLGA7, CUBN, RPS2, GNB1, CAPZA1, MMP14, CAPZB, RPS20, PSAT1, ACTR3C, HP, ARPC5L, CST3, CAPN1, EXOSC6, RPL30, HSPA8, ACTBL2, F11R, ACY1, PABPN1, NPC1, RAB14, EMG1, CCT3, EIF3H, SERPINF1, GNG7, CORO1A, SLC5A9, LYZ, EHD1, EXOSC9, MYOF, CD55, GSTO1, EPS8, RAP1B, BSG, PSMA1, EIF2S1, GAPDH, IDH1, SLC2A1, UTP15, LTF, HSP90AB1, ZG16B, CHMP5, UTP11, PROM2, SRI, BEND7, ENDOD1, HDGF, RHOG, APAF1, CAPZA2, NEDD4, CPNE3, GRN, TXN, ANO6, VPS4B, NSUN2, UTP3, ATP1A1, VAMP8, SKIC2, H4C14, SDC4, HBS1L, NCSTN, SNX18, DCAF13, TUBA4A, EXOSC1, TMEM38A, ANXA6, MYO5C, ADGRE5, NUTF2, PGAP6, RPS28, GPI, SBSN, PFN2, RPS7, GPC1, NDST1, DSC2, MYH9, NAMPT, DDTL, SIRT1, S100A11, PEF1, MTREX, TMT1A, ZCCHC8, WDR46, TAGLN2, HPSE, APOE, SLAMF1, PEBP1, COTL1, PSMB3, RPL23A, GIPC2, APP, MSN, LMAN2, RHOBTB3, BRK1, RAB11B, GNG12, GSTM2, RBMX, CLIC4, FAM151A, PHB1, NOL7, SERPINA5, IST1, VCP, NOP56, LAMC1, H4C4, ARPC5, GCA, AKR1A1, H4C1, BIRC5, HGS, CHMP4A, KRT9, IGSF8, HNRNPK, DIS3, HEATR1, SHMT2, MAPK3, WDR36, RPS13, RHEB, PDCD10, RPS3, ATP6V1B2, RPS8, GNAQ, YWHAE, EGF, ITM2B, PCBP1, HIF1A, CA4, TTC38, HSPB1, UTP18, SRC, PSMB6, RAB8A, MYL6, ENPP4, CTNNB1, GOT2, RRP9, RAB11A, NME1, SETX, A2M, STOM, DHX36, ACTB, PLEC, EPCIP, SMPDL3B, MPHOSPH10, IGF1R, GATD1, CYSTM1, ACTN1, CAND1, KRR1, PGK1, SERPINB3, RPS27A, BAG6, SMPDL3A, AHSG, PABPC1, ARL15, ACTG1, CKB, ITGA4, ZNF114, PHGDH, PGAM1, EEF1A1, GNB2, ATIC, CFL1, PFN1, BLVRA, SLC3A2, PABPC1L2A, LDHB, EXPH5, NAGLU, LGALS9, MAPT, GDI2, DAAM2, NDFIP1, SAT2, PKM, C11orf52, DHX37, RPS6, NHERF1, RRAS, ATP5F1B, TSPAN6, RUVBL1, ITLN1, MME, FBXW7, ACY3, STEAP3, ACTA1, MIF, RPS23, MVP, PDIA6, PKD1, KHSRP, CD59, MAN1C1, HNRNPM, ZC3HAV1, IMP3, GPM6A, TUG1, CCT4, DNAJA1, IL1B, YBX1, CAMP, SERPINB9, C19orf18, CHMP3, RPS17, RDX, KRT1, PLXNB2, OLFM4, NEU1, PRR27, RALA, ARHGDIA, CLTC, COL6A1, H3C14, CTSC, FLNA, RPL23, TGFB1, C5orf46, ATP1B1, CPNE9, CEACAM5, ABCB1, ABCB6, KRT10, YWHAG, GPR155, MAPK1, HLA-DRA, TLN1, RPS15A, CILP2, SNAP23, SNCA, TPI1, MPHOSPH6, RPSA, CTDSPL, ARF3, HSP90AA1, TMEM109, USP36, GSTP1, S100A8, NEDD4L, MARCKS, MET, CD63, RRP7A, KLRK1, RPL4, PSMA4, CDH1, ISLR, EHD4, NOL6, UGP2, TMEM256, RPL37A, ABHD14B, DNTTIP2, RAC1, C3, CD34, ANXA4, H4C2, HSPD1, VMO1, DCPS, COL6A3, RPS25, H4C12, HSPA9, WDR75, GNAI2, PRDX1, ZFC3H1, RHBDD1, NXPE4, STAM, TUBB3, AKT1, CAV1, PFKL, CD101, NFKB1, HLA-A, PAICS, FN1, TNF, FCF1, CYFIP2, KPRP, RPL12, PGD, MMP9, PIGR, DIS3L2, CAB39, PSMB2, CHMP6, ACSL4, ZNHIT6, CBR1, RRAS2, GOT1, CIB1, CLU, EGFR, ARPC3, ANXA11, DIMT1, PALS2, GLIPR2, ALDOA, TBC1D10A, EPB41L2, UBE2N, RAB27B, MFGE8, HNRNPH1, PM20D1, OLA1, SLC12A1, YWHAQ, BROX, HLA-DRB1, APRT, FTL, NDST2, NPNT, NVL, NUCLEOLIN, APOA2, RPS18, LGALS3, WDR74, FAM209A, MTHFD1, SERBP1, ACE2, SCPEP1, TBL3, EXOSC4, GNG5, H2AC12, BASP1, NIP7, EIF3I, VTA1, EXOSC3, THBS1, NGDN, SNU13, DIS3L, H4C11, ALYREF, MELTF, PGLYRP1, RPE, RPL14, CCT5, SLC12A3, THY1, RHOF, PKD2, ARF1, HBA1, RNH1, PRKAR2A, S100A9, TENT4A, TOM1, RPLP0, ITGB3, IFNG, TUBB4B, VASN, ANXA1, FASLG, BMS1, GLOD4, HINT1, ENO2, H4C5, MYC, GANAB, VCAM1, MAN2B2, SDCBP, RAB5C, CP, WARS1, PPIAL4C, CPN2, CHMP4B, RPL22, SFT2D2, RPS9, RAB9A, UTP6, FLOT1, TMEM52B, RPL35A, SH3BGRL, AKR1B1, ZNF486, CHMP1B, POTEF, H4C16, RPL31, AHCY, NRDE2, FAH, TBC1D21, EXOSC10, PRDX6, CD86, FOXO1, MAN2A1, STXBP2, NOP58, SPON2, NCKAP1, PLD3, SAA4, H2BC6, ATP6V0D1, RCL1, C1D, EEF2, RPS14, CLIC1, YWHAH, CALML3, RAN, ANXA2, ATP9A, PSMA2, RACK1, SLIT2, PRDX5, H4C15, TP53, ARHGDIB, POTEE, PRXL2B, H4C9, H4C6, RAB7A, TUBB6, PTEN, STAT3, LRRN4, PSMA8, FAM3B, KRAS, FBL, TSG101, GRB2, PROM1, SORD, PLD2, ICAM1, RPL26, ALDOC, EZR, CNDP2, GNA11, SLC44A2, EIF2S3, RIDA, CCN2, EZH2, ADAM17, ASAH2, NPEPPS, LDHA, MYO1D, SPATA31H1, VPS28, WNT5A, H3C1, DYNC1H1, B2M, ARF6, CYRIB, TFRC, PARK7, UBE2V1, HPX, PRDX2, ATP5F1A, CXCL12, HSPG2, EXOSC8, HDHD2, YWHAZ, GNA13, TPRG1L, VTN, GNAS, PPIB, LRG1, AATF, ITGAV, PDCD1, DDX3X, VDAC1, HNRNPC, SDC1, TLR4, DICER1, CARHSP1, PRSS8, CD9, CRISPLD1, TF, CLRN3, ZFP36, PRKRIP1, GGT1, TOLLIP, MDH2, NFE2L2, H3C6, TMPRSS2, EPCAM, SFN, MXRA8, PSMB1, S100A4, ATP6V1B1, RAB27A, PGLS, GARS1, CD81, LCP1, ACLY, LAMA5, RHOA, TKT, JAK3, EXOSC7, LAMP2, PNO1, SERPINA4, CANX, JCHAIN, PTER, H2BC18, CXCR4, PPIA, ATP6V1A, MPO, DSP, TSPAN1, RPLP2, WDR43, H2AC18, RAB2A, MUC1, ITCH, ANGPTL1, TIMD4, TENT4B, GRHPR, FTH1, COBLL1, SERPINA1, CCT2, IQGAP1, PDCD4, EIF4A1, MYO1C, GSN, STXBP4, SYPL1, NT5E, HSP90B1, RAB22A, ANXA5, DPEP1, RBM7, VPS4A, PSMA5, PARN, EXOSC5, MYOC, SMR3B, FSAF1, ATP6AP2, VEGFA, PIP, APOA1, CD2AP, RPL24, SKIC8, RPS3A, ITFG1, MYH13, ACE, AGRN, OMD, PNP, HSPA12A, SNF8, COL18A1, CD44, RAB5A, CDC42, CD82, ALB, HSPA1A, RPS11, ACTR3, B3GNT8, RNPEP, TEKTL1, ENO1, ANXA3, RPL27, CRYAB, LY75, ALDH1A1, LCN2, POTEJ, ROBO4, UTP20, POTEI, WDR3, ACTN4, PLG, CD14, TALDO1, RP2, ARPC2, EIF6, RPL10A, EPS8L2, PDZK1IP1, RPS5, BRAF, RPS4X, LAP3, EML5, AQP1, ANGPTL6, ARPC4, EEF1G, FLOT2, CRYZ, RPS16, HNRNPA1, VPS37D, GPRC5A, TUBB, RPS19, RAB5B, FABP5, RPS19BP1, ZCCHC7, C1QTNF3, NAT10, HSPA1B, PDCD6, PSMA3, CNP, PCNA, HSPA4, PKHD1, TCP1, HYAL1, MRAS, VCL, LCK, CSTB, CCL2, CCT8, HNRNPA2B1, B4GALT1, LGALS3BP, CHMP4C, ARHGAP1, ANXA7, RAB10, C1RL, CHMP2A, PABPC1L2B, PPIAL4A, GPRC5C, UBL3, NRAS, GNG4, CCT6A, HLA-B, AMBP, HMGB1, PLAA, SOD1, NME2, PSMA7, SLC12A9, ATP13A2, HSPA5, TUBB2A, CD274, RAC2, AQP2, ANPEP, MEP1A, SKIC3, METRNL, PODXL, ST13, SERINC2, ESD, LAMP1, SCARB1, LRRC57, EXOSC2, TNFSF10, DPP4, H4C3, PRNP, FASN, DBI, ITGB1, CAPG, LRRK2, ELAVL1, NCBP1, H2AC19, GPRC5B, ARFGEF2, SCRN2, H4C8, RPL5, S100A14, KRT13, AGO2, S100A16
